Paper: PMC6878960
Gene lists read by software from the paper's tables and supplementary files (Rummagene). Names were converted to human gene symbols, whatever the organism studied; row order is not kept.

Column: Table_1.xlsx-Table_S1-Table_S1_QPCR_Primers_used_in_the_validation_of_DEGs_of_livers_between_Hu_sheep_with_different_RFI
Caption: Applied Science, Mannheim, Germany. The specific quantitative primers for five transcripts are listed in **Supplementary Material Table S1**  Click here for additional data file
Genes (5): WWC1, ADRA2A, RFC3, FCGBP, SPP1

Column: Table_1.xlsx-Table_S6-Unnamed_2
Caption: Applied Science, Mannheim, Germany. The specific quantitative primers for five transcripts are listed in **Supplementary Material Table S1**  Click here for additional data file
Genes (67): IFIT1, TDRD15, DIRAS3, ACTG2, ZDHHC2, OAS1, PTPRD, MST1R, OAS2, ADRA2A, JAML, PXMP4, TNC, ME1, SOD2, SLITRK4, TCAF2, CTSL, DNASE2B, ITGA1, RUNDC3B, NEXN, PLEKHH2, DMXL2, PFKFB4, RIMS1, EGR1, ELOVL2, RYR2, CYP26A1, WWC1, IFI6, SLCO4A1, AHR, MX2, PTGER3, CPNE8, IL1R2, TRIB1, RAP1GAP, SERPINI2, ACTA2, DENND4C, CDCP1, IL1R1, CD274, PTPRU, SPP1, WNT2B, RFTN1, ATP8B4, MYCL, GASK1A, SHISA3, RAB20, RFC3, RTP4, ASAP3, FCGBP, PTPN14, NRCAM, RXRG, SYT12, THBS1, PPARGC1A, FASN, NOD1

Column: fgene-10-01183.nxml--Gene
Caption: and 61 were downregulated in the low-RFI group ( Supplementary Material Table S6 ). **Table 3**  Top 20 liver DEGs between male Hu lambs with low- and high-RFI valuesSPP1WNT2BFCGBPACTG2SLITRK4RUNDC3BNEXNSHISA3ME1PPARGC1AADRA2ANRCAMWWC1TNCRFC3DIRAS3IL1R2TCAF2PTGER3RIMS1
Genes (20): NEXN, PTGER3, ACTG2, SPP1, FCGBP, ME1, SHISA3, PPARGC1A, NRCAM, DIRAS3, WWC1, RFC3, ADRA2A, RUNDC3B, SLITRK4, TCAF2, IL1R2, RIMS1, TNC, WNT2B
